Gene lists read by software from the paper's tables and supplementary files (Rummagene). Names were converted to human gene symbols, whatever the organism studied; row order is not kept.

Genes (6): SELP PTGIS NOS3 B2M ENTPD1 SDHA
Column: animals-14-00414.nxml-Table_2-Gene

Paper: PMC10854537
